Gene lists read by software from the paper's tables and supplementary files (Rummagene). Names were converted to human gene symbols, whatever the organism studied; row order is not kept.

Genes (22): FKBP8 ULK1 CALCOCO2 ATG4B FYCO1 NBR1 STBD1 NEDD4 RETREG1 ATG14 ATG7 DVL2 TP53INP2 TAX1BP1 ATG12 CCPG1 RTN3 PLEKHM1 FUNDC1 ATG13 TBC1D25 TBC1D5
Column: pbio.3001962.s004.xlsx-Sheet1-Protein
Caption: by PyMOL, where oxygen is red and nitrogen is blue. Data are available in **S1 Data**  ATG8-interacting proteins and their sequences used in this study.(XLSX)  Click here for additional data file

Genes (4): MAP1LC3B MAP1LC3C MAP1LC3A GABARAP
Column: pbio.3001962.s004.xlsx-Sheet1-ATG8-family_Client
Caption: by PyMOL, where oxygen is red and nitrogen is blue. Data are available in **S1 Data**  ATG8-interacting proteins and their sequences used in this study.(XLSX)  Click here for additional data file

Paper: PMC9907853
